Paper: PMC9705439
Gene lists read by software from the paper's tables and supplementary files (Rummagene). Names were converted to human gene symbols, whatever the organism studied; row order is not kept.

Column: 41467_2022_34864_MOESM7_ESM.xlsx-Lats_Up500-Supplementary_Data_4_Binding_Analysis_for_Regulation_of_Transcription_BART_of_the_top_500_genes_upregulated_in_LATS1_2-K8_deleted_cells
Caption: tumorigenesis in our Lats1/2f/f; K8CreERT2 model, we observed increased expression of many cancer-defined YAP/TAZ targets**4**  Supplementary Data 4
Genes (549): AEBP2, AFF3, AFF4, AHR, AICDA, AIRE, AR, ARID1A, ARID3A, ARID4B, ASCL1, ASCL2, ASH2L, ASXL1, ATF2, ATF3, ATF4, ATF7, ATF7IP, ATOH1, ATRX, AURKB, AUTS2, BACH2, BATF, BATF3, BAZ1B, BCL11B, BCL6, BHLHA15, BHLHE40, BHLHE41, BMAL1, BMI1, BRD2, BRD4, BRD9, BRDT, BTAF1, CAPG, CBFB, CBX2, CBX3, CBX5, CBX6, CBX7, CBX8, CDK7, CDK8, CDK9, CDX2, CEBPA, CEBPB, CEBPD, CEBPE, CEBPG, CHD1, CHD2, CHD4, CHD7, CHD8, CHRM2, CLEC4F, CLOCK, CREB1, CREBBP, CRTC2, CRX, CRY1, CRY2, CTCF, CTCFL, CTNNB1, CTR9, CUX2, CXXC1, DAXX, DDIT3, DDX21, DGCR8, DICER1, DLX3, DLX5, DMC1, DMRT1, DMRTB1, DNMT3A, DNMT3B, DPF2, DPPA2, DPY30, E2F1, E2F3, E2F4, EBF1, EBF2, EED, EGR1, EGR2, EHF, EHMT2, ELF1, ELF4, ELF5, ELK1, ELK3, ELL3, ELOB, EOMES, EP300, EP400, EPOP, ERCC3, ERF, ERG, ESR1, ESR2, ESRRA, ESRRB, ETS1, ETV2, ETV4, ETV5, ETV6, EZH1, EZH2, FEZF2, FGFR1, FLI1, FOS, FOSB, FOSL2, FOXA1, FOXA2, FOXA3, FOXD3, FOXF1, FOXG1, FOXK1, FOXL2, FOXO1, FOXO3, FOXP1, FOXP3, GABPA, GATA1, GATA2, GATA3, GATA4, GATA6, GFI1, GFI1B, GLI1, GMNN, GPS2, GRHL2, GRHL3, GRIP1, GTF2B, GTF2E2, GTF3C1, H1-0, H2AX, H2AZ1, H3-3B, HAND2, HCFC1, HDAC1, HDAC2, HDAC3, HELLS, HES1, HEXIM1, HEY1, HIF1A, HIRA, HLF, HMGA1, HMGA2, HNF1B, HNF4A, HNF4G, HNRNPU, HOXA13, HOXA9, HOXB4, HOXB5, HOXC9, HOXD11, HOXD13, HRAS, HSF1, HSF2, IKZF1, IKZF2, IKZF3, ING1, INO80, INSM1, IRF1, IRF2, IRF3, IRF4, IRF7, IRF8, ISL1, JARID2, JMJD6, JUN, JUNB, JUND, KANSL3, KAT2B, KAT5, KAT8, KDM1A, KDM2A, KDM2B, KDM3A, KDM4A, KDM4B, KDM4C, KDM5A, KDM5B, KDM5C, KDM6A, KDM6B, KLF1, KLF15, KLF3, KLF4, KLF5, KMT2A, KMT2B, KMT2C, KMT2D, LDB1, LEF1, LEO1, LHX2, LHX3, LHX6, LMO2, LYL1, MAF, MAFA, MAFB, MAFF, MAFG, MAFK, MAPK8, MAX, MAZ, MBD1, MBD2, MBD3, MCRS1, MECP2, MED1, MED12, MEF2A, MEF2C, MEF2D, MEIS1, MEN1, METTL3, MITF, MLLT3, MORC3, MSL1, MSL2, MSX1, MTA2, MTF2, MTOR, MXI1, MYB, MYBL1, MYC, MYCN, MYF5, MYOD1, MYOG, MZF1, NACC1, NANOG, NCAPD3, NCAPH2, NCOA2, NCOR1, NCOR2, NELFA, NELFB, NELFE, NEUROD1, NEUROD2, NEUROG2, NFATC1, NFATC2, NFE2, NFE2L2, NFIA, NFIB, NFIL3, NFYA, NFYB, NFYC, NIPBL, NKX2-1, NKX2-2, NKX2-5, NKX3-1, NKX3-2, NKX6-1, NOTCH1, NPAS3, NPAS4, NR0B1, NR0B2, NR1D1, NR1D2, NR1H2, NR1H3, NR3C1, NR4A1, NR5A1, NR5A2, NR6A1, NRDC, NRF1, NSL1, NUCKS1, NUP153, OGT, OLIG2, ONECUT1, ONECUT2, OSR1, OTX2, PARP14, PAX3, PAX5, PAX6, PAX7, PAXIP1, PBRM1, PBX1, PBX3, PCGF2, PCGF6, PDX1, PER1, PER2, PHC1, PHF19, PHF5A, PHF6, PHF8, PHIP, PHOX2A, PITX1, PKNOX1, POLR2A, POLR2B, POLR3A, POLR3D, POLR3G, POLR3GL, POU2F1, POU3F1, POU3F2, POU3F3, POU5F1, PPARA, PPARG, PPARGC1A, PRDM1, PRDM13, PRDM14, PRDM15, PRDM16, PRDM4, PRDM5, PRDM9, PROX1, PTF1A, RAD21, RAD23B, RAD51, RAG1, RAG2, RAP1A, RARA, RARB, RBBP5, RBFOX2, RBPJ, RBPJL, RCOR1, RCOR2, RELA, REPIN1, REST, RFX1, RFX2, RFX3, RFX6, RNF2, RORA, RORC, RUNX1, RUNX2, RUNX3, RXRA, RXRG, RYBP, SALL1, SALL4, SAP130, SAP18, SATB1, SETD1A, SETDB1, SF1, SFMBT1, SHOX2, SIN3A, SINHCAF, SIRT1, SIRT6, SIX2, SIX4, SMAD1, SMAD2, SMAD3, SMAD4, SMARCA4, SMARCA5, SMARCAD1, SMARCB1, SMARCC1, SMARCC2, SMC1A, SMC3, SMCHD1, SOX10, SOX17, SOX2, SOX3, SOX4, SOX9, SP1, SP7, SPI1, SPIB, SPIN1, SPNS1, SRC, SREBF1, SRF, SRSF2, SS18, STAG1, STAG2, STAT1, STAT2, STAT3, STAT4, STAT5A, STAT5B, STAT6, SUMO2, SUPT5H, SUZ12, TAF1, TAF10, TAF12, TAF2, TAF3, TAF7L, TAF9B, TAL1, TBP, TBX19, TBX21, TBX3, TBX5, TCF12, TCF3, TCF4, TCF7, TCF7L1, TDG, TEAD1, TEAD2, TEAD4, TEC, TERF2, TET1, TET2, TF, TFAP2A, TFAP2C, TFAP4, TFCP2, TFE3, TGIF1, TGIF2, THRA, THRB, TLX1, TMPRSS4, TNFSF11, TOP1, TOP2A, TOP2B, TP53, TP63, TRIM28, TRIM33, TRIM63, UBTF, USF1, USF2, USP16, UTF1, VDR, WDR5, WIZ, WT1, XBP1, YAP1, YY1, ZACN, ZBTB16, ZBTB17, ZBTB2, ZC3H11A, ZFAT, ZFP57, ZFPM1, ZFX, ZIC1, ZIC2, ZKSCAN1, ZMIZ1, ZMYND8, ZNF143, ZNF384

Column: 41467_2022_34864_MOESM1_ESM.pdf-2-Target
Caption: (K8+, K14+, K5−) expanding within the mammary ducts (Fig. 1d, e and Supplementary Fig. **1a**)  Supplementary Information
Genes (12): CCN1, CCN2, CD44, FOXA1, KRT14, LATS1, LATS2, PGR, PPIA, SOX9, WWTR1, YAP1

Column: 41467_2022_34864_MOESM9_ESM.xlsx-Fig_1-Fig_1H
Genes (7): CD44, FOXA1, KRT14, LATS1, LATS2, PGR, SOX9

Column: 41467_2022_34864_MOESM9_ESM.xlsx-Fig_S1-Fig_S1I
Genes (7): CCN1, CCN2, FOXA1, KRT14, LATS1, LATS2, PGR

Column: 41467_2022_34864_MOESM9_ESM.xlsx-Fig_2-Fig_2G
Genes (8): CCN1, CCN2, FOXA1, KRT14, LATS1, LATS2, PGR, SOX9

Column: 41467_2022_34864_MOESM9_ESM.xlsx-Fig_3-Fig_3F
Genes (10): CCN1, CCN2, CD44, FOXA1, KRT14, LATS1, LATS2, PGR, SOX9, YAP1
